Paper: PMC12701566
Gene lists read by software from the paper's tables and supplementary files (Rummagene). Names were converted to human gene symbols, whatever the organism studied; row order is not kept.

Column: FSB2-39-e71334-s004.docx-0-P38_Sig_2_1
Genes (13): ATM CAMK2B GADD45A MAP3K3 MAP3K4 MAP3K6 MAP3K7 TAB1 TAB2 TAOK1 TAOK2 TAOK3 TRAF6

Column: FSB2-39-e71334-s004.docx-0-P38_Sig_3_1
Genes (26): AKT1 ANGPT4 CHUK DOK2 EGFR GRB7 IKBKB IKBKG KRAS MAPK1 MAPK8 MAPK9 MMP2 NFKB1 NOS1 NOS2 NRAS PAK1 PIK3R1 PTK2 PXN RAD51 RASA1 RS1 SOS1 STAT5A
